Paper: PMC11093611
Source: Rummagene, which extracts columns of genes from supplementary tables. Genes are given as human symbols even where the study used another organism, and not in the table's order.

Column: jci-134-178392-s187.xlsx-summary-Unnamed_2
Genes (585): AARS1, AASDHPPT, ABCF1, ACAT1, ACTN1, AGK, AHCY, AHSA1, AHSG, AIFM1, AIMP1, AIMP2, AKAP12, ALB, ALDOA, ALYREF, AMOT, ANXA2, AP2B1, AP2M1, AP3S1, APRT, ARCN1, ARF3, ARF4, ARMC6, ARMC8, ATAD3A, ATIC, ATP1A1, ATP1B3, ATP2A2, ATP5F1A, ATP5F1B, ATP5F1C, ATP5MF, ATP5PB, ATP5PO, ATXN10, BCAP31, BLMH, BOP1, BRIX1, BSG, BUB3, BYSL, BZW2, C1QBP, C1orf35, C3, C4A, C8orf33, CA2, CAD, CALML5, CALR, CAND1, CANX, CAPRIN1, CASC3, CCT2, CCT3, CCT4, CCT5, CCT6A, CCT7, CCT8, CDC42, CDC5L, CDC73, CDK1, CEP170, CFL1, CHCHD3, CHERP, CHLSN, CHTOP, CKAP4, CKB, CKMT1A, CLTC, COPA, COPB1, COPB2, CPSF6, CPSF7, CSDE1, CSE1L, CSNK2A1, CTBP1, CTNND1, CTPS1, DARS1, DCAF7, DCD, DDOST, DDX1, DDX17, DDX18, DDX20, DDX21, DDX39B, DDX3X, DDX47, DDX5, DDX52, DDX6, DHX15, DHX30, DHX9, DLST, DNAJA1, DNAJA2, DRG1, DSG1, DSP, EBNA1BP2, EEF1A1, EEF1B2, EEF1D, EEF1E1, EEF1G, EEF2, EFTUD2, EIF2AK2, EIF2S1, EIF2S2, EIF2S3, EIF3A, EIF3B, EIF3C, EIF3E, EIF3G, EIF3H, EIF3I, EIF3K, EIF3L, EIF4A1, EIF4A3, EIF4B, EIF4G1, EIF5A2, EIF5B, EMD, ENO1, EPHX1, EPRS1, ERH, ERLIN2, ETFA, EXOSC4, F2, FARSA, FARSB, FASN, FBL, FHL1, FIP1L1, FLG, FLG2, FMR1, FUS, FXR1, G3BP1, G3BP2, GANAB, GAPDH, GEMIN4, GNB3, GNL3, GPX4, GRWD1, GTPBP4, H1-10, H1-2, H2AC12, H3-5, H4C1, HACD3, HADHA, HBD, HDGFL2, HNRNPA0, HNRNPA1, HNRNPA2B1, HNRNPA3, HNRNPAB, HNRNPC, HNRNPD, HNRNPF, HNRNPH1, HNRNPK, HNRNPL, HNRNPM, HNRNPU, HNRNPUL1, HPRT1, HRG, HRNR, HSP90AA1, HSP90AB1, HSP90B1, HSPA1B, HSPA5, HSPA8, HSPA9, HSPD1, IARS1, IGF2BP1, IGF2BP2, ILF2, ILF3, IMPDH2, IPO7, IRS4, JUP, KARS1, KBTBD3, KCTD5, KHDRBS1, KHSRP, KPNA2, KPNB1, KRR1, KRT17, KRT78, LAMP2, LARP1, LARS1, LDHA, LDHB, LETM1, LIMD1, LMNA, LMNB1, LRPPRC, LRRC59, LYAR, M6PR, MAEA, MAGEB2, MAGED2, MAP4, MARCKSL1, MATR3, MCM3, MCM7, MDH2, MIF, MKLN1, MOGS, MOV10, MRI1, MRM3, MRPL40, MRPS22, MRPS34, MSH6, MSN, MT-CO2, MTHFD1, MYBBP1A, NAMPT, NAP1L1, NAT10, NCAPG, NDUFA6, NDUFAF4, NDUFB9, NDUFS1, NDUFS2, NDUFS3, NDUFS8, NDUFV1, NICOL1, NIFK, NKRF, NME1, NOB1, NOLC1, NOM1, NONO, NOP2, NPM1, NSF, NSUN2, NUCLEOLIN, NUDT16, NUDT21, NUFIP2, NUP205, OAT, P4HB, PA2G4, PABPC1, PABPC4, PAICS, PARP1, PCBP1, PCBP2, PCMT1, PCNA, PDHA1, PDHB, PDIA3, PDIA4, PDIA6, PDLIM5, PELP1, PFKM, PFN1, PGAM5, PHB1, PHB2, PHGDH, PKM, PNN, POLDIP3, POLR2E, POLR2H, POP1, PPAN, PPIA, PPIB, PPP1CC, PPP2R1A, PRDX1, PRDX2, PRDX3, PRDX4, PRDX6, PRKDC, PRMT5, PRPF3, PRPF8, PRPS1L1, PSIP1, PSMA3, PSMA4, PSMA5, PSMA6, PSMA7, PSMB1, PSMB5, PSMC2, PSMC3, PSMC5, PSMC6, PSMD11, PSMD14, PSMD2, PSMD3, PSMD7, PSMD8, PTBP1, PUM3, RAB11A, RAB14, RAB1A, RAB2A, RAB5C, RAB6A, RAB7A, RACK1, RAN, RANBP1, RANBP10, RANBP9, RARS1, RBBP4, RBBP7, RBM14, RBM28, RBMX, RCC2, RFC1, RFC3, RIOK1, RIOX2, RMND5A, RNH1, RPL10, RPL10A, RPL11, RPL12, RPL13, RPL13A, RPL14, RPL15, RPL17, RPL18, RPL18A, RPL19, RPL21, RPL22, RPL23, RPL23A, RPL24, RPL26, RPL27, RPL27A, RPL28, RPL29, RPL3, RPL30, RPL31, RPL32, RPL36, RPL36A, RPL37A, RPL38, RPL4, RPL5, RPL6, RPL7, RPL7A, RPL8, RPL9, RPLP0, RPLP1, RPLP2, RPN1, RPN2, RPS10, RPS11, RPS12, RPS13, RPS14, RPS15, RPS15A, RPS16, RPS18, RPS19, RPS2, RPS20, RPS23, RPS24, RPS25, RPS27, RPS28, RPS3, RPS3A, RPS4X, RPS5, RPS6, RPS7, RPS8, RPS9, RPSA, RRP1, RRP15, RRP1B, RSL1D1, RTCB, RTN4, RTRAF, RUVBL1, RUVBL2, SEC11A, SEC22B, SEC61B, SEPTIN11, SEPTIN7, SERBP1, SERPINH1, SF3A1, SF3A3, SF3B2, SF3B3, SFPQ, SFXN1, SIGMAR1, SLC16A1, SLC1A5, SLC25A11, SLC25A5, SLC25A6, SLC39A6, SLC3A2, SLC7A5, SMC1A, SMC3, SMC4, SND1, SNRNP40, SNRPB, SNRPB2, SNW1, SPCS3, SRP14, SRP68, SRP72, SRPK1, SRPRB, SRRM2, SRSF1, SRSF2, SRSF3, SRSF9, SSB, SSR3, SSR4, SSRP1, STAU1, STIP1, STOML2, STON2, STRAP, STT3A, SUB1, SUGT1, SUPT16H, SYNCRIP, TARDBP, TBL2, TCOF1, TCP1, TECR, TFRC, THRAP3, TIMM50, TMA16, TMED10, TMEM33, TMPO, TNPO1, TOMM70, TOP1MT, TPI1, TRAP1, TRIM25, TRIM28, TRIP13, TRMT10C, TSC1, TSC2, TSLIG3A, TSR1, TUBAL3, TUBG1, TUBGCP2, TUBGCP3, TUFM, TXN, TXNDC5, U2AF1, U2AF2, U2SURP, UBA1, UMPS, UPF3B, UQCC6, UQCRC2, URI1, USP10, USP9X, VAPA, VAT1, VCP, VDAC1, VDAC2, VDAC3, VIM, VPS4A, WDR18, WDR26, WDR43, XPO1, XPO5, XPOT, XRCC5, XRCC6, XRN2, YARS1, YBX1, YBX3, YTHDF2, YWHAE, YWHAQ, YWHAZ, ZC3H11B, ZC3H15, ZC3HAV1, ZNF207, ZW10
